Paper: PMC4539693
Source: Rummagene, which extracts columns of genes from supplementary tables. Genes are given as human symbols even where the study used another organism, and not in the table's order.

Column: 12920_2015_127_MOESM5_ESM.pdf-3-ERBB2
Genes (6): AKT1 ERBB3 ERBB4 ERCC1 ERCC2 EREG

Column: 12920_2015_127_MOESM5_ESM.pdf-5-GNA12
Genes (10): GNA15 GNAI1 GNAI2 GNAI3 GNAO1 GNAQ GNAS GNB1 GNL1 GNRH1

Column: 12920_2015_127_MOESM5_ESM.pdf-6-LOC400026
Genes (11): AMTN DEFB132 IL17REL LMNB1 LOXL2 LPA LPL LPP SIGLEC16 USP17L1 XKRX

Column: 12920_2015_127_MOESM5_ESM.pdf-8-SLAMF1
Genes (7): BMP3 SLC1A1 SLC1A2 SLC1A3 SLC1A6 SLC1A7 VPS33A
